Gene lists read by software from the paper's tables and supplementary files (Rummagene). Names were converted to human gene symbols, whatever the organism studied; row order is not kept.

Genes (35): TLR5 TLR2 TNFSF13B FOXP3 CX3CL1 GATA3 CXCL10 CCR9 IL15 IL5 CCL20 IL33 IL13 CXCL8 MADCAM1 NOD2 CXCL2 STAT4 IL4 TLR4 LTA CX3CR1 CD40LG RORC IL10 CCL25 SMAD3 IL6 STAT6 IL21 SMAD2 IL22 CCL28 CCR10 STAT3
Column: vetres-40-05.nxml--Primer_name

Genes (36): CX3CL1 MADCAM1 TLR5 CXCL2 CXCL8 IL5 TLR4 CCL20 CCL25 GATA3 IL13 STAT3 STAT6 STAT4 IL15 SMAD3 CCL28 IL10 NOD2 CX3CR1 LTA IL4 IL21 CCR10 TNFSF13B CXCL10 IL33 CCR9 IL22 IL2 TLR2 FOXP3 CD40LG SMAD2 IL6 RORC
Column: vetres-40-05.nxml--Messenger_RNA

Paper: PMC2695014
